Paper: PMC6701435
Source: Rummagene, which extracts columns of genes from supplementary tables. Genes are given as human symbols even where the study used another organism, and not in the table's order.

Column: ACP2019-1598182.nxml--Genes
Caption: (LogFC > 2.2; p < 0.001) were significantly increased in response to TIT3 treatment (**Table 4**)  Upregulated genes in TIT3-treated HepG2 cells as compared with untreated cellsCASP3CASP7TNF-αLTA (TNF-β)MOAP1CDKN1A (p21)NKX3-1FLCNING1SIK1TP53INP1
Genes (8): CASP3, CASP7, FLCN, ING1, MOAP1, NKX3-1, SIK1, TP53INP1
